Paper: PMC12202357
Gene lists read by software from the paper's tables and supplementary files (Rummagene). Names were converted to human gene symbols, whatever the organism studied; row order is not kept.

Column: Table1.xlsx-Table3-TABLE_S3_Survival_related_DEGs_screened_from_WGCNA_analysis; Table1.xlsx-Table4-TABLE_S4_The_detailed_genes_screened_from_univariate_Cox_regression_analysis
Genes (618): A1BG, ABCD1, ABHD11, ABHD2, ABTB3, ACCS, ACOT2, ACSL5, ACSL6, ACSM3, ADAMTS15, ADAMTS18, ADISSP, ADM5, ADRB2, AFF2, AGAP9, AGPAT3, AGRN, AGTPBP1, AHCYL1, AIFM2, AKR1B1, ALS2, AMIGO1, ANAPC16, ANGEL1, ANKEF1, ANKFY1, ANKRD27, ANKRD35, ANXA4, APMAP, APOBEC3C, APOBEC3G, ARF3, ARFGEF1, ARHGAP10, ARHGAP30, ARHGAP4, ARHGAP45, ARL6IP5, ARMC12, ARMC5, ASB13, ASB2, ASIC1, ASNS, ASS1, ATP13A2, ATP6V0E2, ATP6V1A, ATP6V1C2, AUTS2, AVEN, AZI2, AZU1, BAG3, BAK1, BCKDK, BCL2L10, BCL2L11, BDH1, BEND3, BIN2, BLID, BLNK, BLOC1S2, C11orf97, C12orf71, C16orf96, C19orf81, C6orf89, C9orf43, CACNA1C, CALCRL, CALML4, CALR, CANX, CAP1, CAPNS2, CARMIL1, CASP10, CASP6, CASTOR2, CAVIN2, CBR1, CCDC102A, CCDC57, CCDC6, CCND3, CD300A, CD3D, CD4, CD58, CD74, CDC42EP3, CDH24, CDH26, CDK14, CDK18, CDR2, CENPB, CERCAM, CERS1, CERS4, CFD, CHCHD10, CHD3, CHD5, CHLSN, CHMP3, CHRM5, CHRNA6, CHRNB1, CIDEB, CILP2, CIMAP1C, CITED2, CLCN5, CLDN12, CLEC11A, CLIP4, CNIH3, CNNM1, CNST, COL23A1, COL2A1, COLGALT2, COQ10A, CORO1C, CORO2B, COX7A2L, CPA3, CPAP, CPNE8, CPT1A, CRACR2B, CRELD1, CRISPLD1, CSF3R, CSK, CSRP1, CST7, CTDP1, CTH, CTSF, CTSW, CUEDC1, CYP2E1, CYP4F11, CYTH4, CYTL1, DCLK2, DDIT4, DDIT4L, DENND6B, DEPDC7, DESI1, DGKG, DHRS11, DHRS7, DHRS9, DLL3, DNAAF3, DNAJB11, DNAJC10, DNASE1L1, DNM1, DOC2A, DOC2B, DOCK1, DPY19L2, DPYSL2, DRC4, DTD1, DUSP7, EBF3, ECE1, EFHD2, EFNB3, EFR3A, EI24, ELANE, ELK3, ELL3, EMB, EMID1, EMILIN1, EPHX1, ETS2, EXOC8, F12, FADS1, FAM114A1, FAM151A, FAM168A, FAM53B, FAM81A, FARP2, FAT2, FBXO10, FBXW4, FERMT3, FGFR1, FHL1, FKBP5, FNDC3B, FSTL3, G6PD, GABRE, GALNS, GALNT1, GAREM1, GDAP1, GKAP1, GLUD1, GLUD2, GMCL1, GNB1L, GNGT2, GPR132, GPR153, GPT2, GRK6, GSKIP, GXYLT2, HDAC11, HELZ2, HEXIM1, HGF, HHIP, HIP1, HIP1R, HIVEP3, HK2, HLA-DMA, HLX, HMGA1, HNRNPA1L2, HOMER3, HOPX, HOXA10, HOXB6, HRH4, HS3ST3B1, HSDL1, HSP90B1, HTATIP2, HTR7, IDH3A, IFIT5, IFT122, IGDCC4, IGF2BP2, IGF2BP3, IL12RB1, IL15RA, IL17RE, IL2RA, IL6R, INO80C, INPP5F, IRAK1, IRF8, IRX1, IRX3, IRX5, ITGAL, ITM2A, ITPK1, ITPKA, ITPR2, JHY, JMJD7, JPH4, KBTBD8, KCNAB2, KCNMB1, KCTD1, KCTD15, KCTD17, KDM5B, KIAA0930, KIF16B, KIF26A, KIRREL3, KIZ, KLHL12, KLHL25, KLRG1, LAMA3, LAMC3, LAPTM5, LARP1B, LETM2, LGALS12, LGR4, LILRB4, LIN7A, LOXL4, LPCAT3, LPO, LRMDA, LSP1, LST1, LTC4S, LTK, LYN, M1AP, MANF, MANSC1, MAP3K1, MAP3K11, MAP6D1, MATCAP2, MAX, MCM5, MDFI, MEF2C, MEGF6, MFNG, MFSD2A, MGST1, MICALL2, MISFA, MLNR, MMP2, MMRN1, MORN3, MPO, MPP7, MPV17L, MPZL3, MR1, MRC2, MST1, MTFP1, MTMR1, MTMR12, MX1, MXRA7, MYB, MYO1E, MYRFL, NAALADL1, NAB2, NANOS1, NCOR2, NDFIP1, NDFIP2, NDST2, NDST3, NECTIN1, NEK6, NKD1, NOCT, NRBP2, NRGN, NRM, NTNG2, NUCB2, NUP210, NXPE3, OAS2, OGDHL, OLIG2, ORAI3, ORMDL3, OSBPL5, P2RY8, P4HB, PACSIN1, PAK1, PANX1, PAQR8, PARD6G, PARP3, PARVB, PCBP3, PCSK4, PDE3B, PDE4DIP, PDE7B, PDIA3, PDIA4, PDIA6, PDLIM2, PDPN, PEA15, PFKL, PHACTR1, PLA2G4A, PLBD2, PLCXD1, PLD1, PLEKHA5, PLPPR3, PLXNA1, PLXNB1, PMM1, PNPLA6, PNRC2, PPA1, PPIB, PPM1H, PPP1R18, PRDM16, PRDX4, PREX1, PRR15, PRR7, PRRT4, PRSS12, PRSS57, PTCH1, PTGDS, PTK2, PTP4A3, PTPN1, PTPN6, PTPRG, PXK, RAB27B, RAB29, RAB3A, RAB3D, RAB44, RAB5B, RAB7B, RAC2, RARG, RASA3, RASAL2, RASL12, RBFOX3, RCAN1, RCN1, RD3L, RECK, REEP5, RFLNA, RFX8, RGCC, RGS3, RGS9BP, RHEBL1, RHOBTB2, RHOBTB3, RILPL1, RINL, RMND5B, RNF145, RNPEP, ROPN1L, RPGR, RPGRIP1L, RPUSD3, RREB1, RTN4R, RTP4, RUBCN, RUFY3, S100A4, S100P, SACK1G, SAMD11, SAMD15, SASH3, SCART1, SCCPDH, SDHA, SEC23B, SEL1L3, SELENOW, SELPLG, SEMA4D, SERINC5, SERPINB6, SERPING1, SERPINI2, SESN1, SFMBT1, SFXN3, SH2B3, SH3BP1, SH3BP2, SH3TC1, SH3TC2, SH3YL1, SIGMAR1, SIPA1, SLC14A1, SLC16A2, SLC22A16, SLC22A4, SLC24A3, SLC25A29, SLC25A38, SLC26A9, SLC29A4, SLC2A5, SLC2A8, SLC35H1, SLC39A11, SLC48A1, SLC4A7, SLCO2A1, SLX9, SMAD3, SMC5, SMN1, SNX2, SNX22, SORBS3, SORL1, SORT1, SPRY2, SRC, SREBF1, SSTR2, ST3GAL6, ST6GALNAC4, STAB1, STAR, STARD4, STIM2, STK10, STK26, STOX2, STXBP1, SUMO3, SYTL4, TAMALIN, TARM1, TASP1, TBC1D24, TBC1D2B, TBX1, TCF4, TCTA, TDRD9, TEKT2, TENT5C, TFEB, TGFA, TGFB1, TGIF1, TICAM1, TIGAR, TLE1, TLN1, TM7SF3, TMEM109, TMEM273, TMEM38B, TMEM87A, TMEM94, TMPRSS9, TMT1B, TMX4, TNF, TNS3, TOMM40L, TRAF3, TRAF3IP2, TRAP1, TREML2, TRERF1, TRIM24, TRIM44, TRIM6, TRNP1, TSPOAP1, TUBB4A, TUBG2, TWIST1, UCP2, UGT3A2, ULBP3, UNC93B1, USP27X, UST, VAV3, VCL, VEGFA, VENTX, VPS37C, VSTM1, VWA5A, VXN, WAS, WDFY3, WDR19, WDR49, WFIKKN1, WT1, WWC2, YPEL1, ZBTB38, ZFHX3, ZMIZ1, ZNF107, ZNF114, ZNF138, ZNF20, ZNF219, ZNF273, ZNF275, ZNF385C, ZNF439, ZNF497, ZNF555, ZNF57, ZNF711, ZNF77, ZNG1F, ZSCAN25

Column: Table1.xlsx-Table5-TABLE_S5_The_VIF_values_of_the_12_prognostic_genes; Table1.xlsx-Table6-TABLE_S6_The_PH_hypothesis_for_the_12_prognostic_genes
Genes (12): AHCYL1, CBR1, DDIT4, KBTBD8, KCTD1, LAMC3, MPZL3, PPM1H, PTP4A3, REEP5, TREML2, WDFY3
